Paper: PMC5765339
Source: Rummagene, which extracts columns of genes from supplementary tables. Genes are given as human symbols even where the study used another organism, and not in the table's order.

Column: 105FileS1.docx-0-Gene
Caption: Click here for additional data file
Genes (17): PDXK, PCNT, GART, USP25, ITSN1, CBS, HSPA13, DYRK1A, WDR4, U2AF1, CCT8, SOD1, MCM3AP, PWP2, ABCG1, RSPH1, COL18A1

Column: 105FileS1.docx-1-African_Americans_1
Caption: Click here for additional data file
Genes (7): LSS, HLCS, COL6A2, COL6A1, FTCD, SPATC1L, PCBP3

Column: 105FileS1.docx-1-Caucasians_2
Caption: Click here for additional data file
Genes (19): ITSN1, NCAM2, SON, EPCIP, DONSON, KRTAP8-1, ADAMTS5, KRTAP21-1, KRTAP21-3, DSCAM, KRTAP21-2, SYNJ1, PRMT2, KRTAP7-1, S100B, ZBTB21, USP25, CRYZL1, PAXBP1
